Paper: PMC5267466
Gene lists read by software from the paper's tables and supplementary files (Rummagene). Names were converted to human gene symbols, whatever the organism studied; row order is not kept.

Column: 13073_2016_396_MOESM1_ESM.xlsx-Table_S1-Unnamed_14
Genes (78): ABCC9, AKAP9, ALG1, ALG9, AP3B1, ARHGEF10, ATM, B3GLCT, BRAF, BRCA1, BSCL2, CACNA2D2, CAPN3, CASR, CDKN2A, CELSR2, CFTR, CLCN1, COL4A5, COL6A3, CREBBP, DMD, DYSF, EGFR, FA2H, FBN1, FBXW7, FGF3, FIG4, FLCN, GATAD2B, GFAP, GJB1, HIF1A, HLA-DRB4, HSD17B4, HSPB1, KCNH5, KCTD1, KLLN, LEFTY2, LTBP4, MECP2, MPDZ, MPZ, MS4A2, MTRFR, NDUFB3, NF2, NOTCH3, NPHP4, NR2E3, NRXN1, PAH, PMS2, POLG, POLR3C, POMGNT1, RSPH1, RYR1, SCN1A, SCN2A, SCN4A, SGCA, SH3TC2, SHANK2, SHANK3, SLC22A5, SLMAP, SPG7, SYNE1, TP53, TPM2, TRPV4, TSC1, TSC2, TTN, ZNF804A
